Paper: PMC11521609
Source: Rummagene, which extracts columns of genes from supplementary tables. Genes are given as human symbols even where the study used another organism, and not in the table's order.

Column: rsos.240432.nxml-Table_1-list_of_abbreviations
Genes (13): LDLR, PRB1, SERPINB3, PCSK9, DHCR7, TF, DHCR24, MVK, HMGCR, HSD11B1, MGAM, SCAP, ABCA1
